Paper: PMC6975135
Gene lists read by software from the paper's tables and supplementary files (Rummagene). Names were converted to human gene symbols, whatever the organism studied; row order is not kept.

Column: NRR-15-676.nxml--Genes
Caption: **3**  Genes and pathways in emergency department patientsALOX5ANXA3CASP1IL2RGITGAMITGB2LTA4HMAPK14TNFRSF1A
Genes (9): ITGB2, LTA4H, TNFRSF1A, IL2RG, MAPK14, ALOX5, ANXA3, ITGAM, CASP1
